Paper: PMC7575597
Gene lists read by software from the paper's tables and supplementary files (Rummagene). Names were converted to human gene symbols, whatever the organism studied; row order is not kept.

Column: 41598_2020_74722_MOESM1_ESM.docx-2-Unnamed_0
Caption: between the sampling time-points for all three PCs, p values < 0.001 (Supplementary Table **S1**)  Supplementary Information
Genes (57): ADA, ARTN, AXIN1, BDNF, CCL11, CCL13, CCL19, CCL2, CCL20, CCL23, CCL25, CCL28, CCL4, CCL8, CD244, CD274, CD40, CD5, CD6, CDCP1, CST5, CX3CL1, CXCL1, CXCL10, CXCL11, CXCL5, CXCL6, CXCL9, DNER, FGF19, GDNF, HGF, IL10, IL10RA, IL10RB, IL12B, IL17C, IL18, IL6, IL7, KITLG, LIFR, LTA, MMP10, NGF, NTF3, OSM, S100A12, SIRT2, SLAMF1, TGFA, TNFRSF11B, TNFRSF9, TNFSF10, TNFSF11, TNFSF12, TNFSF14

Column: 41598_2020_Article_74722.nxml--Protein
Caption: the subsequent analyses of individual proteins, we found an association of sampling time with 7**2**  Individual protein levels at different time-points compared to baseline expressed as β-value (difference in means between each time point and baseline) in SD unitsβIL-8EN-RAGEVEGFABDNFGDNFCDCP1CD244IL7OPGLAP TGF-beta-1uPAIL6IL-17CMCP-1CXCL11AXIN1TRAILCXCL9CST5OSMCXCL1CCL4CD6SCFIL18SLAMF1TGF-alphaMCP-4CCL11TNFSF14FGF-23IL-10RAFGF-5MMP-1LIF-RFGF-21CCL19IL-15RAIL-10RBIL-18R1PD-L1Beta-NGFCXCL5TRANCEHGFIL-12BARTNMMP-10IL10CCL23CD5CCL3Flt3LCXCL6CXCL104E-BP1SIRT2CCL28DNERCD40FGF-19MCP-2CASP-8CCL25CX3CL1TNFRSF9NT-3TWEAKCCL20STAMPBADATNFBCSF-1
Genes (60): ADA, ARTN, AXIN1, BDNF, CCL11, CCL13, CCL19, CCL2, CCL20, CCL23, CCL25, CCL28, CCL3, CCL4, CCL8, CD244, CD274, CD40, CD5, CD6, CDCP1, CSF1, CST5, CX3CL1, CXCL1, CXCL10, CXCL11, CXCL5, CXCL6, CXCL9, DNER, FGF19, GDNF, HGF, IL10, IL10RA, IL10RB, IL12B, IL17C, IL18, IL6, IL7, KITLG, LIFR, LTA, MMP10, NGF, NTF3, OSM, S100A12, SIRT2, SLAMF1, TGFA, TNFRSF11B, TNFRSF9, TNFSF10, TNFSF11, TNFSF12, TNFSF14, VEGFA
